Paper: PMC11263354
Gene lists read by software from the paper's tables and supplementary files (Rummagene). Names were converted to human gene symbols, whatever the organism studied; row order is not kept.

Column: 41598_2024_67516_MOESM2_ESM.xlsx-Supplementary_Table1-Unnamed_1
Genes (290): ABCA1, ABCA4, ABCB1, ABCB11, ABCB4, ABCB5, ABCB6, ABCB7, ABCB8, ABCC1, ABCC10, ABCC11, ABCC12, ABCC2, ABCC3, ABCC4, ABCC5, ABCC6, ABCC8, ABCC9, ABCG1, ABCG2, ADH1A, ADH1B, ADH1C, ADH4, ADH5, ADH6, ADH7, ADHFE1, AHR, ALDH1A1, ALDH1A2, ALDH1A3, ALDH1B1, ALDH2, ALDH3A1, ALDH3A2, ALDH3B1, ALDH3B2, ALDH4A1, ALDH5A1, ALDH6A1, ALDH7A1, ALDH8A1, ALDH9A1, AOX1, ARNT, ARSA, ATP7A, ATP7B, CAT, CBR1, CBR3, CDA, CES1, CES2, CFTR, CHST1, CHST10, CHST11, CHST12, CHST13, CHST2, CHST3, CHST4, CHST5, CHST6, CHST7, CHST8, CHST9, CYB5R3, CYP11A1, CYP11B1, CYP11B2, CYP17A1, CYP19A1, CYP1A1, CYP1A2, CYP1B1, CYP20A1, CYP21A2, CYP24A1, CYP26A1, CYP26C1, CYP27A1, CYP27B1, CYP2A13, CYP2A6, CYP2A7, CYP2B6, CYP2C18, CYP2C19, CYP2C8, CYP2C9, CYP2D6, CYP2D7, CYP2E1, CYP2F1, CYP2J2, CYP2R1, CYP2S1, CYP39A1, CYP3A4, CYP3A43, CYP3A5, CYP3A7, CYP46A1, CYP4A11, CYP4B1, CYP4F11, CYP4F12, CYP4F2, CYP4F3, CYP4F8, CYP4Z1, CYP51A1, CYP7A1, CYP7B1, CYP8B1, DDO, DHRS1, DHRS12, DHRS13, DHRS2, DHRS3, DHRS4, DHRS4L2, DHRS7, DHRS7B, DHRS7C, DHRS9, DHRSX, DPEP1, DPYD, EPHX1, EPHX2, FMO1, FMO2, FMO3, FMO4, FMO5, GPX1, GPX2, GPX3, GPX4, GPX5, GPX6, GPX7, GSR, GSS, GSTA1, GSTA2, GSTA3, GSTA4, GSTA5, GSTCD, GSTK1, GSTM1, GSTM2, GSTM3, GSTM4, GSTM5, GSTO1, GSTO2, GSTP1, GSTT1, GSTT2, GSTZ1, HAGH, HNF4A, HNMT, HSD11B1, HSD17B11, HSD17B14, IAPP, KCNJ11, MAT1A, METAP1, MGST1, MGST2, MGST3, MPO, NAT1, NAT2, NNMT, NOS1, NOS2, NOS3, NR1I2, NR1I3, PDE3A, PDE3B, PLGLB1, PNMT, PON1, PON2, PON3, POR, PPARA, PPARD, PPARG, RXRA, SERPINA7, SLC10A1, SLC10A2, SLC13A1, SLC13A2, SLC13A3, SLC15A1, SLC15A2, SLC16A1, SLC19A1, SLC22A1, SLC22A10, SLC22A11, SLC22A12, SLC22A13, SLC22A14, SLC22A15, SLC22A16, SLC22A17, SLC22A2, SLC22A3, SLC22A4, SLC22A5, SLC22A6, SLC22A7, SLC22A8, SLC22A9, SLC27A1, SLC28A1, SLC28A2, SLC28A3, SLC29A1, SLC29A2, SLC2A4, SLC2A5, SLC5A6, SLC67A1, SLC6A6, SLC7A5, SLC7A7, SLC7A8, SLCO1A2, SLCO1B1, SLCO1B3, SLCO1C1, SLCO2A1, SLCO2B1, SLCO3A1, SLCO4A1, SLCO4C1, SLCO5A1, SLCO6A1, SOD1, SOD2, SOD3, SULF1, SULT1A1, SULT1A2, SULT1A3, SULT1B1, SULT1C2, SULT1E1, SULT2A1, SULT2B1, SULT4A1, TAP1, TAP2, TPMT, UGT1A1, UGT1A10, UGT1A3, UGT1A4, UGT1A5, UGT1A6, UGT1A7, UGT1A8, UGT1A9, UGT2A1, UGT2B10, UGT2B11, UGT2B15, UGT2B17, UGT2B28, UGT2B4, UGT2B7, UGT8, XDH

Column: 41598_2024_67516_MOESM2_ESM.xlsx-Supplementary_Table2-TABLE_S2_The_differentially_expressed_genes_between_ADME_Cluster_1_and_ADME_Cluster_2_in_the_TCGA-KIRC_cohort
Genes (247): ADAM12, ADGRF1, ADGRG2, AGR2, ALDOB, ANGPTL8, ANKFN1, ANKRD18B, APCDD1L, AQP6, AQP9, ARSI, ASB5, ASIC1, ATP6V0A4, ATP6V0D2, B3GALT5, B4GALNT1, B4GALNT4, BCAS1, BDKRB1, BFSP2, BMPR1B, BNC1, BNIP5, C10orf90, C2CD4A, C4BPA, C4BPB, C6orf141, CALCA, CCN5, CCNA1, CD177, CDH15, CDH3, CFAP47, CHRDL1, CHRDL2, CIDEC, CILP2, CKMT1A, CKMT1B, CLCNKB, CLMP, CLNK, CNMD, CNTN6, COL10A1, COL11A1, COL7A1, CPA4, CRP, CTNNA2, CTNND2, CTXN3, CXCL5, CYP4A22, DAPL1, DIPK1C, DMRT2, DNER, DQX1, EGFL6, EN2, ENTHD1, EPB41L4B, EREG, ESRP1, EYA1, F2, F3, FABP1, FAM9B, FCRL5, FGA, FGF7, FGF9, FGG, FGL1, FXYD3, G6PC1, GAD1, GALNT17, GCKR, GFPT2, GJB6, GOLGA6L7, GPRC5A, GREM1, GREM2, GRHL2, GSDMC, GSG1, HAO2, HCAR2, HCAR3, HCN2, HEPACAM2, HMGA2, HP, HPR, HRK, HS3ST3A1, IBSP, ICAM5, IGDCC4, IGF2BP2, IGF2BP3, IGFBP1, IGFL2, IGFN1, IL1R2, IL20RB, IL6, INHA, ITIH4, ITPKA, KBTBD12, KCNG1, KCNK15, KCNK17, KCNS1, KLK13, KRT15, KRT23, L1CAM, LBP, LCN2, LEFTY1, LEP, LIPI, LMO1, LPA, LRFN5, LRRC15, MAB21L4, MAGEL2, MARCHF10, MELTF, MFSD6L, MMP12, MMP13, MMP7, MMP9, MYO3B, NIPAL4, NMU, NPC1L1, ODAD2, ODAPH, ONECUT2, ORM1, PAK6, PAX6, PCBP3, PCP4, PI3, PKP3, PLA2G2A, PLA2G2D, PLA2G4D, PLEKHG4B, PLEKHS1, PLG, POPDC3, PPP2R2C, PROM2, PSG4, PTPRH, PTPRN, PVALB, PYY, RAB25, RAB3B, RDH12, REN, RFLNA, RGS8, RHCG, ROS1, SAA1, SAA2, SACK1B, SCNN1A, SCNN1G, SEMA3C, SERPINA3, SERPINA4, SERTM2, SIX4, SLC1A6, SLC22A24, SLC24A2, SLC30A10, SLC34A1, SLC38A5, SLC4A1, SLC6A18, SLC6A19, SLN, SLPI, SMOC1, SPINK1, SPINK7, SRPX2, ST6GALNAC5, ST8SIA5, STAC2, STAP1, STEAP3, STMN2, SVOPL, SYNGR3, SYT10, SYT14, TACR3, TBX5, TCHH, TCN1, TF, TFAP2C, TFCP2L1, TGFBI, TGM1, TGM5, TIPE3, TM4SF4, TMC5, TMEM174, TMEM213, TMEM74, TMPRSS3, TNNT1, TRIM50, TRNP1, TTR, TUBB3, UCHL1, UMOD, VSTM2L, WFDC10B, WNK2, WNT2, ZNF114, ZP1, ZPLD1

Column: 41598_2024_67516_MOESM2_ESM.xlsx-Supplementary_Table3-Unnamed_1
Genes (17): ABCB4, ABCB6, ABCC3, ADH6, ALDH4A1, ALDH6A1, CHST6, CYP21A2, CYP2J2, DHRS9, DPEP1, GSTM3, NOS1, PON1, SLC13A2, SLC16A1, SLC22A6
